Paper: PMC6626559
Gene lists read by software from the paper's tables and supplementary files (Rummagene). Names were converted to human gene symbols, whatever the organism studied; row order is not kept.

Column: v1.xml-Table_2-Human_gene
Genes (9): RUNX2 TGFB2 MEF2C JAG1 LRP5 CYP26A1 ENPP1 SPP1 SOX9
